Paper: PMC5698277
Source: Rummagene, which extracts columns of genes from supplementary tables. Genes are given as human symbols even where the study used another organism, and not in the table's order.

Column: fchem-05-00100.nxml--Treatments_2_μgmL_1; fchem-05-00100.nxml--Compounds
Caption: The efect of SDHIs on EB development in potato tubers is shown in Table **4**  Comparison of lesion diameter and % disease (EB) control after treatment with SDHIs on potato tubersDMSOPenthiopyradC1C2C3C4C5C6C7C8C9C10C11C12
Genes (8): C7, C6, C2, C4A, C9, C12orf57, C3, C5
